Source: Rummagene, which extracts columns of genes from supplementary tables. Genes are given as human symbols even where the study used another organism, and not in the table's order.

Genes (94): ARHGAP11A ARHGAP11B ASPM BUB1 BUB1B CCNA2 CCNB1 CCNE2 CDC25C CDK2 CENPE CENPF CENPI CENPO CENPU CEP78 CIT CKAP2 CKAP2L CLSPN DEPDC1B DNA2 E2F7 E2F8 ECT2 ERCC6L ESPL1 FANCC FANCI FBXO5 FIGNL1 GAS2L3 GEN1 GINS1 HASPIN HELLS HJURP HMGB2 HMMR INCENP IQGAP3 KDM2B KIF11 KIF14 KIF15 KIF18A KIF18B KIF20A KIF23 KIF4A KNTC1 LMNB1 MAD2L1 MCM6 MKI67 MMS22L MSH2 MSH6 NCAPG NCAPG2 NCAPH NEIL3 NEK2 NUSAP1 PARPBP PATL1 PCNA PLK4 POLE POLQ PRC1 RACGAP1 RFC5 SANBR SGO1 SGO2 SMC2 SMC4 SPC25 SPDL1 SRSF3 SRSF7 STIL TACC3 TET3 TIMELESS TMPO TPX2 UHRF1 WDHD1 WDR76 XPO1 XRCC2 ZNF367
Column: Table_1.xlsx-Co-expressed_genes-Supplementary_Table_1_Co-expressed_genes_with_EZH2_and_NSD2_in_BC_rs_0_5_P_0_05
Caption: NSD2 with a Pearson correlation (≥0.5) in BC were obtained using UALCAN database ( **Table S1**)  Click here for additional data file

Paper: PMC7921704
